Paper: PMC9663444
Gene lists read by software from the paper's tables and supplementary files (Rummagene). Names were converted to human gene symbols, whatever the organism studied; row order is not kept.

Column: 41467_2022_34567_MOESM5_ESM.xlsx-HPCACCF_DEG-gene
Caption: Supplementary Dataset 1
Genes (997): COX7A2L NBL1 SYNGR2 ARPC2 KCNC2 TCEA3 MT1X JUNB ENC1 MSN FASTKD2 GOLGA4 DHRS13 DDAH2 HERC6 PPP1R1B TXNDC16 DCXR VEGFB F3 TIA1 AUH SMIM31 SH3BGRL CCDC125 DPYSL3 ADHFE1 TMC5 SEC11C FASN BRD2 EPCAM SLC22A17 ALDH1L1 CAPRIN1 HDAC1 TMPRSS2 KRT15 F5 PIGR GLO1 SLC39A10 HID1 NDUFB10 IGFBP4 SPDEF EPB41L1 ZXDB CMTM6 PDLIM3 ATP8A1 CYTH2 ABCC4 TPD52 TRAPPC13 PCBD1 TNC SMTN PNKP PNPLA7 SPRY4 NUP93 NEFH HACD3 LGALS3BP CCDC159 OR51C1 MLEC NME2 FAAH HSPB1 EIF3H NDRG2 ITGA6 COL6A3 MED14 CIITA CD74 MID1 TIMP1 RARRES1 SULF1 GUCY1A1 LRTOMT CYP39A1 RNF145 MSH5 TGFB1 ATF3 CREM MAT2A CD9 MDK CD302 B2M NUP58 FGF12 THOC2 WBP11 BMP7 TRIM22 SLC30A4 ATP12A PCDHGB4 BGN BAIAP2 H2AC25 PYGB CAB39L MYLK RALGAPA1 ANKRD37 NECAB3 CLCC1 ECE1 IPO5 H2AJ ANXA1 AZIN1 PDLIM7 CHPF MAPK1IP1L NONO MT1E THBS4 APOL1 STOM CAMKK2 DSP TOM1L1 ACSS1 FAM50A CTSB WASF2 SLC22A3 ACTB TANC1 SENP6 VIM GLUL EEF1G JAG1 NDUFA1 ARHGAP32 SERPING1 SLC2A12 GREB1 LUM CCN2 YPEL3 POLR2K CDC42BPA WDR1 CTBP1 A2M ISCU TRPM4 PDZK1IP1 ST6GAL1 IGFBP2 KIF5C TADA3 ANKRD10 OLFM4 TBL1XR1 RNPS1 PITHD1 FNIP2 POLB GUK1 UQCC2 KLC1 NR4A2 TSPYL2 TIMM13 PRELID3B KRT8 MAZ CPEB2 ISG15 EGR1 CLDN7 IL5RA SLFN5 STAT3 HDLBP HSD17B10 ASAH1 OTUD5 EEF1A2 PLAT FAM91A1 HDAC9 SATB1 IP6K2 SOD3 ACOXL UBAP2L PCP4 GAA MAGED1 TRAF7 GSTP1 C2orf72 GOT2 SHROOM1 SAA2 IFITM1 PPM1A THRB GID8 BDH1 RHOU PSMG3 GALNT3 KHDRBS3 PABPC1 MED24 RAB26 DMXL1 SEC22C TAGLN2 ALDH6A1 LSP1 SMIM15 CHMP4C ATXN2L TMEM205 TRIB1 RNF187 BRI3 PPP1CB CDK16 BRSK2 EIF4B C7 ATP11B GASK1B ANP32E ELOVL5 ACTA2 HADHB TMSB4X DOP1B TIMM17B PTRHD1 MGP COMMD6 RAB11A MEA1 ARPC1B ANP32B CXCR4 SERGEF DDT NTAN1 NFKB2 RCOR3 STAT1 CCNI ABAT ACP3 RABEP1 ARRDC3 MARVELD2 TIMP2 GP2 CD99 TM9SF3 CD164 ISG20 TNFRSF19 PRSS8 JUN SSTR1 TMEM59 ZNF350 RTCA TRIM2 TBC1D4 TMEFF2 RDH10 FLNB MME EVL IFITM2 TMEM11 NDRG1 SLC35E1 SPON2 SYT17 AHCYL1 UAP1L1 NRP1 TATDN1 TSPAN3 HLA-DPB1 ISCA1 HSPA9 AP1S2 ASRGL1 CYP4F8 PDE8B CLDN3 HSP90B1 MICOS10 MSMB KCNN2 S100A6 NSA2 ANXA6 ITPR2 SHH PTPRC NCOA1 SULT1C4 CISD3 PCDHGB3 MZT1 CDK19 FAM43A DEGS1 AIDA POU2AF1 G3BP2 TMEM134 IER2 PHLDA2 CENPN SYNM TNS4 CHRM1 COL1A1 FBXO25 FOXA1 RACK1 CKLF ACSM1 HIPK2 PACSIN3 BMPR1B CAPS TLK1 C3 CDH1 FOS C12orf57 CWH43 CANT1 RASD1 PHLDA1 SRSF5 CHGA RORC VWA1 DDR1 NKAIN1 TM9SF2 PSMG4 ZMPSTE24 C19orf33 PCBP2 ELF3 C15orf61 FTH1 HEBP2 EPHX4 KRT5 CAMK2N1 AADAT LAMTOR3 SEZ6L2 DUSP1 CRISPLD1 LPGAT1 ADIRF PRAC1 CP RAB18 NAA38 KDM6B PPP2R2A ATP2C1 PLEKHO1 CDH11 HLA-F RCN2 TRIB2 PTK6 HEYL SULF2 PEBP1 EPS8L2 ZNF680 PMEPA1 TP53 UQCRB TMEM258 CBFA2T2 NEDD4L PPP3CA PIM1 SCUBE2 SLC35A2 COLEC12 MAGED2 LSM2 CCN3 ACSL3 ANXA2 EPHX1 TENT5C EPHA7 FKBP1A ZNF649 LSR C1R RBM3 H1-0 RAMP1 COX7C TBX1 ATG5 SAMD5 MICU2 CPA6 GJB1 SELENOM HDAC2 SERP1 LTF BICC1 ARFGEF3 SGK1 RERE SLC2A4RG FGFR3 AGPAT5 NME4 CERS4 IGFBP5 MYC PPM1E ITM2C GPR176 SMDT1 EIF2S3 PEX11A PYROXD2 MTARC1 ZBTB10 BEND4 JPT2 AMACR PLEKHH1 PPDPF GDF15 MFGE8 TSR2 NPY SAT2 IL1R1 GOLM1 KCNG3 SPOPL LMOD1 ZNF761 SCD ZNF655 ZNF385B GLB1 STEAP4 CITED2 SCNN1A FBXO28 TLN1 DPP7 MT2A PLPP1 RAB4A HPN PCGF2 HLA-DMB HSD17B14 BLOC1S6 CDH7 HLA-A ABHD12 TYROBP NME1 TSC22D3 EBP LGR4 NRBP2 PDIA4 PQBP1 TRIQK IQANK1 TMEM179B EIF1AX POLR1F SCCPDH SMPD1 CRACR2B SERPINA3 ATP11A HAGHL APLP2 KLK3 TPM2 RAB3B IFI6 WDR13 ANKRD29 CCDC120 MYOF TXNDC5 ERG SPG21 IGFBP3 CTSS GCAT ALDH4A1 DCLK1 NVL TMEM125 NCOA7 CYB561A3 SERBP1 ECI2 SHMT2 CEACAM19 MLST8 CLDN4 UBE2E3 ALG13 PLA2G2A FBLN1 PGM3 PDE3B ARFIP2 ANXA3 FRAS1 SLC39A8 APPL2 CLDN1 RBM25 BIRC3 OAZ3 ATXN10 TRPT1 CDC50B WFDC2 DERL3 HS2ST1 FAM117B CEACAM1 HSPA8 FSTL1 HOXA10 PLPP5 EHBP1L1 LRRN1 HUWE1 FNBP1L NET1 FN1 TTC3 CCNC BTG2 SLC26A4 MTX2 MLPH SLX4IP CCDC85A EIF4A1 CPNE4 TSTD1 SYNPO2 NICOL1 ME1 RAC2 MBOAT2 BCAM UBA1 ANO7 AGR2 CNN1 SELENOH USF2 ZNF467 PRDM1 CXCL2 B3GNT6 GBP2 GNAI3 ALDH1A3 GMPR PRKD1 DES CA4 CPLX3 NDUFA8 GNL3 PDE11A SLC45A3 VPS54 TM7SF2 FOXO3 REXO2 NEK1 GAMT FTL EEF2 RBM5 MFAP4 ATP6V0D1 ATP5F1D COTL1 FAM237B VCF2 IMPDH2 TMEM238 RANBP3L TAOK3 LGALS1 YWHAH WWP1 PTPRT PCNX4 TRNT1 TIMCC COL16A1 RANBP2 CIB1 ZFAND1 CUL4B CBLC ANKH WDR26 NSD2 CHL1 MZB1 TUSC3 PSMD3 FCGRT MIA3 SAA1 IRF9 STEAP1 TMEM126B FZD4 EIF2AK4 ARHGAP18 CLDN12 DACT2 CYBA SSBP3 SCGN YIPF6 H2AC6 GULP1 PTPRN2 CRYM TMTC4 ACTN1 ATP1A1 ZNF552 MMP7 CPD JCHAIN DHRS7 R3HDM2 SPATS2L ALDH1A2 ADGRF1 PSMA4 ACSM3 RBPMS BACE2 SIM2 AMOTL1 PER3 FLNA MTHFS OCLN FAM3D EIF3I EPPK1 LETM1 PHKB NUDT11 SPOCK1 XBP1 CFB NAPEPLD PPM1B WEE1 PRAC2 S100A9 ZNF146 FOSB PDE9A PLA1A SORBS1 PKIB SOX9 WSB1 ATF4 OGT UBL5 KLK11 SOD2 PLPP2 CBR4 CLMN HNRNPC DHRS3 RHOB ERBB2 TSPAN8 ACADVL NR4A1 HMGXB4 URI1 SLC52A3 C1orf21 KCNN4 CAVIN1 TMEM129 ERRFI1 PSMB10 LXN SLC44A4 PDK3 EPHA3 RUNX1 ACER3 SRGN CFTR RBM47 CREB3L4 UBA52 MYO6 LCN2 RCN1 ACACA STEAP2 PYCR1 PCDHGA5 MAOA ADAM10 FARP1 CEBPD LCP1 TPM1 MYL9 NPNT CD79A PPFIA2 TWF1 HSPB6 KRT18 CCDC50 NUPR1 SH3RF1 GLG1 SYAP1 SRGAP3 ZFP36 CYTH3 C5AR1 C1orf116 MAML3 RAP1A RBM6 ABHD2 MT1F CYB5A TMEM219 IL32 CSGALNACT1 SERINC2 SLC43A1 CMTM4 CALR CFD RAB3IP GDPD1 RGL2 NDRG3 PVR APEX1 ATP5MC3 RAI2 ACTG2 CUTA GPX4 HLA-E ESRP1 SET ZNF217 ATP6V1G1 APOD CHCHD10 RGMB UGDH HSPA5 APP NAPA NETO2 MAP7 CFAP69 LMO4 ATPAF1 GRINA CAST NDUFB11 LYZ TSPAN1 CYC1 EIF3M CLCN3 BCAT2 IRF1 HOOK2 NT5DC1 EIF4ENIF1 ELP2 AEBP1 TMEM178A FCGBP NNMT CHGB OR51E2 NECTIN1 RALBP1 ZNF544 SCNN1G FAAH2 HGD METTL9 SERPINF1 GJA1 PICK1 C1S GFPT1 STAG2 SLC30A5 PDCD4 SLC26A2 ICA1 PLCB4 TESC VOPP1 TP53I11 IFI16 NCBP2 GPR160 RAB3D HLA-DPA1 PGC CDC42SE2 CAPN2 EMILIN1 PLA2G7 PCSK1N PLSCR1 EIF3L NDUFA7 CRIM1 TNK2 TCIM CCL2 CCDC86 STK39 CAMK1 CIRBP NRARP GTF3C6 ARAF BCAP29 MUC12 MXD4 PTGR1 SCGB1A1 CD276 DCTN4 HMG20B TMEM141 DYNLL2 FAM110B PARP9 ARF1 RDH11 THOP1 KLK4 MACIR ZNF577 TOMM7 AK5 TNFSF10 TAGLN SBNO2 KIF21A NSF GABARAPL1 REPS2 NHERF2 IFT57 COL2A1 LRRC26 IFITM3 OR51E1 COX7B LTAP1 RARRES2 ATP5PB SERF2 LUZP2 TJP1 COBLL1 CLU KL DDIT4 ELAPOR1 CAMSAP3 FDFT1 TAB2 TRIM27 TSPAN7 MACROD1 GREM1 SOD1 SLC39A6 PEX10 TRPM8 TFAP2A TUT7 GNPTAB SLC4A4 PCDHGB2 KLK2 SDE2 TNFAIP2 FAM149A MAL2 PLAAT4 SP3 ARG2 RNF139 GMNN COL4A1 TGM2 FGFRL1 LAPTM5 GDF11 ANKRD11 ADA2 EEF1D AMD1 HLA-DRA IQSEC2 AZGP1 PBXIP1 COL9A2 SOCS3 HOXB13 CRISP3 RAD17 ERGIC1 PRDX4 LTBP4 NDUFB9 SRSF6 LRPAP1 SHISA5 SLC12A2 SLC38A11 LTB PTGDS HLA-DMA PAMR1 ARGLU1 FN3K MT1G GABARAPL2 ATP6AP1 HERPUD1 CPE TRIM68 CLDN8 ATP5ME LMAN1L NUMA1 OLFML3 ATP2A2

Column: 41467_2022_34567_MOESM5_ESM.xlsx-Melanoma_DEG-gene
Caption: Supplementary Dataset 1
Genes (539): STK17B MAGEA3 GPNMB HLA-DQB1 C1QA NDRG1 RHOH PYGL LAPTM4B LAPTM5 RPL6 HSPA2 SNCA CTNND1 RRM2B ALDH3A2 FASN PSMC2 GNG12 IFIT3 NDUFAB1 BANK1 SMARCA1 MT2A HSPB1 GGH RND3 ITPK1 FAM91A1 RCC2 RPS27A PTGDS PGK1 SDC2 MITF TRIB2 SLC11A2 AKR7A2 AHCY CAV2 CD44 APMAP RAC2 F2R PHLDA1 TBC1D4 TAF9 COL14A1 CCNB1IP1 HSPA1B RPS27L SERPINE2 NCF1 STMN1 LRATD2 WBP11 NDUFV2 TOP1 MRFAP1 TF VAT1 SLC5A3 S100A16 RAB38 PRKAR1A PLCB4 ACTB YTHDF1 SLC43A3 MCAM SNX10 SRM PAX3 CLSTN1 PRKCSH ZNF706 TYR CCT3 RNASE1 FKBP10 RAB10 MBNL2 RPS6KA3 SLC25A13 HIBCH COX6C ACOT7 CNN2 LTB TUSC3 CD59 NBL1 SYTL1 MCM7 LGI4 FGL2 SPATA13 MDM2 LONP2 TMEM167A KHSRP RNF19A ATP1B3 NELL1 PHB1 MRPL17 MDH1 TAF1D GDI1 H1-0 CCDC88B PRAME HMGA1 TFRC MIMS2 XAGE1B CAVIN1 ARHGDIB WWTR1 CD79B PLAT CANX VAPB SLC4A7 PLXNC1 GCNT2 PAICS CPNE1 PTTG1IP FNIP2 ELL2 GLCE H2AZ1 TMX1 LAMTOR1 LPIN2 RPL8 PRNP RHEB LOXL4 HVCN1 LRRN4CL CD276 MAGEF1 TSPAN3 ALDH1A1 CLIC4 MAGED1 SPARCL1 TRIB1 CRTAP PTPRC C5orf24 PPDPF LGR4 SAP18 ATP1A1 TSPAN7 B4GALT5 BACE2 PXN SDC3 GPM6B FAM3C HLA-DRB1 RPL35 SLC38A2 CD320 ITGB5 UGCG USP9X ARHGEF1 PTPRJ SERPINH1 CD79A PDIA4 ZFP36L2 TXNIP DLD SEPHS2 TFAP2A C1QBP FGF2 DCT TM7SF3 HLA-DPB1 SOX10 PEG3 TBXAS1 MAGED2 IQGAP1 SGTA IGF1R ATF4 TFG NPC2 RPL29 RPL39 CAPN3 UBL3 RBM3 CDCA4 PIGT IGFBP4 LPGAT1 EIF1AX PKM UBE2E3 HIPK2 NUPR1 SRGAP2 AAMP DOCK4 SMS CCDC50 PGAM1 ST3GAL6 RPLP2 RGS1 RAD21 LBH EVA1A MFSD12 CNRIP1 BTG1 MAGEA6 CHP1 GSTO1 ALDH1A3 PLP1 SPP1 SLC7A8 ATP5MK POSTN ZC3H13 PTPRA RGS20 KIT STK17A OSBPL1A TPT1 COPS7A CXCR4 AKT1S1 DLL3 PMEL RNF7 EMP1 SLC7A5 SAT1 H3-3B ZBTB38 MCOLN3 SGK3 TMSB4X SPAG9 GPRIN3 CD52 LIMA1 CDH1 TOP2A ARPC1A MIA RTN4RL1 GNAS MAGT1 CYBA AKT1 CTSK MLANA RHOBTB3 ANXA5 RAB5A RPS27 RASGRP2 MYO1B MYO10 ZNF106 PLA1A CD37 FCMR STK10 SHISA2 SF3B6 ST3GAL5 STK32A RGS2 WASL SIPA1 IL16 VDAC1 PYROXD2 RGS5 SLC6A8 HLA-DRA TRIM2 SYNGR2 BAIAP2 LAMP2 RPL9 PCNA NEDD4 HAPLN1 PEG10 PPFIBP1 SDCBP ADGRG1 CYTH3 PCDH7 LTBR SPIRE1 ATP8B2 NDN EEF1B2 CSPG4 MRPL12 TBC1D23 EPHA2 LGALS3 JMJD1C METRN TMEM87A GIPC1 MSH2 NDUFB1 PCMTD2 ISYNA1 CRTAC1 ERBB3 SLC35B2 AKNA ETV1 SGSM2 CD9 CCR7 HPGD HNRNPH1 CAPN2 INPPL1 OLIG1 RPL7A COL1A1 BRD9 COPA EIF4A1 AZIN1 LDHA LIMD2 SEPTIN11 SLC25A11 SEC11C MOK EDNRB MYL9 NUDT21 SPRY4 PRRX1 TSPAN14 RBFOX2 IVNS1ABP AGAP3 FCRLA CEACAM1 PHLDA2 MGAT4B TNFRSF13C SCD DAZAP2 ANXA1 TPX2 S100A10 CABLES1 KDSR KIFC3 TMEM230 CXCL13 IGLL5 ASAH1 BMP4 CD74 ETV4 GNG2 XPOT MFGE8 ANKRD28 NPC1 BCAS3 ATP5MJ BNIP3L NDUFB3 TBC1D10C CTSL MYEF2 KANK1 BGN TMEM33 AP1S2 RNF145 TUBB DUSP4 ADISSP HMGA2 SIVA1 TTC8 HSPD1 PROM1 SSR4 COX17 ANGPT2 ITPRID2 RRM2 B2M EIF4EBP1 PLOD3 CHL1 CORO1A CD22 HSP90AA1 ENTPD6 FXR1 ATP6V1C1 SFRP1 DDX5 MRPS6 COPB2 LAMTOR5 HSBP1 KLF2 CTHRC1 OST4 LRPAP1 TMEM98 HACD3 KDR DDX1 CALM2 TSPAN8 CD109 RPL11 PTPN12 GNPTG YAP1 CD63 NDUFS2 HSP90AB1 SSR3 METTL9 TIMP2 SMIM26 PTPA TRIM63 CPEB2 RASSF5 RNASET2 FYTTD1 CDC42SE2 WASHC5 VIM PACSIN2 GJB1 RTN4 FAM107B S100B MOB1A ACTG1 STAU1 GLRX5 KXD1 TMEM106C CTSF YWHAE CSE1L NPM1 RASSF3 CD53 NCKAP1 CTTN MCM6 UQCRH TUBA1B CCL21 DPYSL3 CCND1 ZDHHC20 SDC4 TMEM121 ETS1 PTPN6 STMP1 HLA-DMB TCL1A CCT5 SEMA3C PPT2 TCEAL9 EPS8 PRXL2A HMCN1 BTBD3 PMP22 MCM3 FXYD3 ASAP1 HSPE1 PPT1 SLC25A4 MS4A1 FTH1 ARF4 BLK EIF4A2 ST3GAL4 XAGE1A HMGN2 ZNF704 GDF15 TRMT112 RIPK4 TMEM14A TMED10 APOD TMX4 S100A1 RHOJ NEK7 NOP56 PFDN2 SOX8 RPN2 TCF12 UBB RPLP1 MYO5A OLA1 RPS12 WSB1 HSPA1A SUN1 ARHGAP45
